Paper: PMC10799010
Source: Rummagene, which extracts columns of genes from supplementary tables. Genes are given as human symbols even where the study used another organism, and not in the table's order.

Column: 41467_2024_44842_MOESM12_ESM.xlsx-9_gene-based_EA-Supplementary_Data_9_Significant_genes_in_gene-based_association_analyses_of_tinnitus_European_ancestry
Genes (59): SKIL GRAMD2A PRR7 RGS17 ERI1 MTMR9 BBS4 GATA4 PARP6 EEFSEC XKR6 CLDN23 CRIP3 HNRNPK GRK6 FHIP1A GRM5 HLA-C FAM167A LSM2 BANK1 MSH5 CELF6 FTO SLC22A7 DBN1 MFHAS1 RERE CCAR2 DNM1 TYR TMEM131 SLC35G5 PRAG1 URM1 SHISA9 COL11A1 MSRA QNG1 SLC27A4 DGKG SPTBN1 CTSB PACSIN3 VARS1 TNRC6B OGFOD2 PKM RP1L1 BLK GPR137C NID2 ZAP70 PITPNM2 MPHOSPH9 VRK2 GATB TXNDC16 ZNF318

Column: 41467_2024_44842_MOESM15_ESM.xlsx-12_Gene-set_analysis_EUA-Unnamed_7
Genes (14): ERO1A NID2 PSMC6 GNPNAT1 PTGER2 PTGDR GNG2 FRMD6 DDHD1 FERMT2 TXNDC16 RTRAF STYX GPR137C

Column: 41467_2024_44842_MOESM20_ESM.xlsx-17_pleiotropy-Unnamed_13; 41467_2024_44842_MOESM20_ESM.xlsx-17_pleiotropy-Unnamed_16
Genes (39): MTRFR DBN1 SYN2 TCF4 SEMA6D ABCB9 RBL2 ZNF318 MYO9A GRK6 LUZP2 GATB FHIP1A DNM1 KMT5A PM20D1 NR2E3 PITPNM2 RAB29 AKTIP PARP6 CDK2AP1 RILPL2 ARHGEF28 SBNO1 EEFSEC TNRC6B PKM SHISA9 COL11A1 BRD3 TYR SLC41A1 GRM5 NID2 MPHOSPH9 PRR7 EYA4 SLC39A8

Column: 41467_2024_44842_MOESM20_ESM.xlsx-17_pleiotropy-Unnamed_14
Genes (17): KMT5A PARP6 SLC45A3 TCF4 C2orf92 GRM5 SYN2 SH3D19 ZNF318 CDK2AP1 ZAP70 TTBK1 DBN1 BANK1 NR2E3 SLC41A1 GATB

Column: 41467_2024_44842_MOESM20_ESM.xlsx-17_pleiotropy-Unnamed_15
Genes (17): RBL2 SLC22A7 BMAL1 ZAP70 CELF6 SBNO1 NUCKS1 SYN2 ABCC10 KMT5A PM20D1 MYO9A SEC24D RILPL2 TMEM131 PDLIM7 SLC39A8
